Gene lists read by software from the paper's tables and supplementary files (Rummagene). Names were converted to human gene symbols, whatever the organism studied; row order is not kept.

Genes (7): MAX, SDHA, RET, NF1, SDHD, VHL, SDHB
Column: alm-44-6-591-supple.pdf-1-Genes

Genes (6): SDHA, NF1, KIF1B, RET, SDHB, MAX
Column: alm-44-6-591-supple.pdf-2-RET

Paper: PMC11375186
